Source: Rummagene, which extracts columns of genes from supplementary tables. Genes are given as human symbols even where the study used another organism, and not in the table's order.

Genes (15): C9, C3, PRB3, BAG6, PLEKHM1, C5, C12orf57, C4A, C7, CYRIB, C2, RLN2, C6, KRT1, C6orf47
Column: jamanetwopen-e250715-s001.pdf-230-Unnamed_0

Paper: PMC11907307
